Paper: PMC12859240
Source: Rummagene, which extracts columns of genes from supplementary tables. Genes are given as human symbols even where the study used another organism, and not in the table's order.

Column: mmc1.pdf-13-Unnamed_0
Genes (6): CCT4, KAZN, PER1, NUP214, ZSWIM2, SPESP1
